Paper: PMC8675306
Gene lists read by software from the paper's tables and supplementary files (Rummagene). Names were converted to human gene symbols, whatever the organism studied; row order is not kept.

Column: 13578_2021_Article_728.nxml--Gene
Caption: Total RNA from different bursal single cell suspension, whole blood and PBMC, and DF**1**  qRT-PCR primersGAPDHIBDV-AIBDV-BTLR3MDA5LGP2MAVSSTINGTBK1IRF7IFN-αIFN-βIFN-γIFNGR1DicerAgoExportin5
Genes (10): DHX58 DICER1 GAPDH IFIH1 IFNGR1 IRF7 MAVS STING1 TBK1 TLR3

Column: 13578_2021_728_MOESM9_ESM.docx-0-Gene
Caption: used in this study are listed in Additional file 8: Table S1 (Additional file **9**)  Additional file 9: Table S2. DEGs of Genes Unique to Each Cell Type
Genes (44): ARHGAP22 BCL11B BLVRA CCL4 CD1C CFAP251 CLDN4 CLEC11A COL5A1 COL6A1 COL6A2 COL6A3 CSF1R CTLA4 DCLK3 DCN DOCK4 FCER1G FOXA1 FYB1 HTRA1 IGFBP4 INHBA ITK KRT80 LOXL1 MAF PAX5 PPL RARRES2 RASGEF1B RHOV RORA SDC2 SOX9 SPDEF TCF7 THY1 TNFRSF13C TOX2 TRAT1 UBASH3A VILL ZNF750
